Source: Rummagene, which extracts columns of genes from supplementary tables. Genes are given as human symbols even where the study used another organism, and not in the table's order.

Genes (19): SLC4A4, NOS2, OSBP, NR1I2, PPM1D, UNC13B, KDM1A, TSC22D1, GCNT3, AP3B1, DDX5, KLK1, WNT5A, FASTK, PIGN, PAK1, SIPA1, PTPRO, HIPK2
Column: mmc1.pdf-2-AQP5; mmc2.pdf-13-AQP5

Genes (20): HSD11B2, PDHX, AGR2, AGAP3, SMARCC1, BCL10, CKMT1A, MCPH1, KCNQ1, CLDN23, SLC39A8, HSD17B4, MUC12, PAK1, SLC6A4, TNS1, LZTS2, SIGLEC6, GALNT4, TFF1
Column: mmc1.pdf-2-CHEK1; mmc2.pdf-13-CHEK1

Genes (19): ETHE1, NR1H3, VANGL1, CYP2B6, MCM4, TFF2, APIP, APOBEC1, AMACR, SIPA1, ETS2, ANXA13, GDE1, ZG16, MUC17, RBM47, DPEP1, SLC1A2, IL18
Column: mmc1.pdf-2-OLFM2; mmc2.pdf-13-OLFM2

Genes (15): PPP1R1B, NKD1, CEACAM5, ITPR3, SLCO1B3, LGALS3, HYAL1, HDAC3, DAPK1, DIO2, CD274, GFI1, KRT20, HSPA1A, DEFA6
Column: mmc1.pdf-2-PALB2; mmc2.pdf-13-PALB2

Genes (19): ODAM, ACTG1, KLK10, ADARB1, ATOH1, LGR6, POU5F1B, REG1A, SNAI1, ACY1, NEK4, GPX2, TRAP1, CPT2, GALNT7, KPNA2, TM4SF4, SLC39A14, AKR1B10
Column: mmc1.pdf-2-NOX1; mmc2.pdf-13-NOX1

Genes (18): GPA33, FABP1, CHDH, GUCY2C, LGR4, ESCO2, PROK1, DDC, FUT6, ERN2, LY6G6D, REG3A, SLCO1B3, TUBA1C, NR3C2, MUC6, DEGS2, EGFL7
Column: mmc1.pdf-2-CYP3A5; mmc2.pdf-13-CYP3A5

Paper: PMC12634845
